Paper: PMC11485095
Source: Rummagene, which extracts columns of genes from supplementary tables. Genes are given as human symbols even where the study used another organism, and not in the table's order.

Column: es4c05204_si_001.pdf-0-S3
Genes (14): RPS24 RPS27 RPS28 FAU RPS15 RPS16 RPS20 RPS5 RPS29 RPS23 RPS13 RPS25 RPS17 RPS26

Column: es4c05204_si_001.pdf-14-Unnamed_1
Genes (13): RPL26 RPL34 RPL39 RPL37 RPL29 RPL32 UBA52 RPL38 RPL35 RPL27 RPL36 RPL41 RPL28
